Paper: PMC12614498 (part 2 of 5)
Source: Rummagene, which extracts columns of genes from supplementary tables. Genes are given as human symbols even where the study used another organism, and not in the table's order.

Column: NIHMS2108845-supplement-MMC17.xlsx-Sheet1-3154_Tier3_freq_density
Genes (2115): A1CF, A2M, A4GALT, AADACL4, AASDHPPT, ABAT, ABCA4, ABCC1, ABCC2, ABCF1, ABHD8, ABTB1, ACADM, ACADS, ACHE, ACIN1, ACKR1, ACO2, ACOXL, ACSL5, ACSM6, ACTA2, ACTB, ACTC1, ACTG1, ACTG2, ACTL9, ACTN4, ACTR3C, ACY3, ADA2, ADAM10, ADAM28, ADAM33, ADAMTS13, ADAMTS16, ADAMTSL5, ADARB1, ADAT3, ADCY3, ADCY5, ADCY9, ADCYAP1, ADD2, ADM, ADM2, ADORA2A, ADPGK, ADTRP, AFAP1L2, AFF3, AFP, AGAP2, AGAP3, AGT, AHSG, AIF1, AIF1L, AIFM2, AIMP1, AK1, AKAIN1, AKAP10, AKAP12, AKAP19, AKAP7, AKIP1, AKT1, ALDH1A3, ALDH3B1, ALG13, ALG3, ALG9, ALK, ALKBH6, ALOX12, ALOX15, ALPK3, ALPL, AMIGO2, AMMECR1, ANAPC16, ANGPTL2, ANGPTL4, ANKFN1, ANKMY1, ANKRD13D, ANKRD29, ANKRD30B, ANKRD33B, ANKRD9, ANXA6, AOC2, AP2M1, AP3B2, APBB1, APBB1IP, APCDD1, APOA5, APOBEC3C, APOBEC3D, APOBR, APOC4, APOL2, APOOL, AQP11, AQP4, AQP5, AR, ARFGAP3, ARGLU1, ARHGAP29, ARHGAP33, ARHGAP36, ARHGAP4, ARHGAP44, ARHGAP8, ARHGDIB, ARHGEF16, ARHGEF28, ARHGEF6, ARID5B, ARL16, ARL6IP5, ARMC2, ARMC3, ARMCX6, ARMH1, ARPP21, ARRB1, ARSB, ASB1, ASB10, ASCC1, ASCL1, ASPDH, ATF4, ATP10B, ATP1B1, ATP2A1, ATP2A2, ATP6V0D2, ATP8B2, ATP8B4, ATP9A, ATP9B, ATXN2L, ATXN7, ATXN7L3, ATXN7L3B, AXDND1, AXIN2, B3GLCT, B3GNT2, B3GNT6, B4GALNT2, B4GALNT4, B4GALT7, BACE2, BAIAP3, BAK1, BANK1, BARHL1, BARHL2, BCAM, BCL11B, BCL2L2, BCL2L2-PABPN1, BCL7A, BCL9, BCL9L, BCS1L, BDNF, BEAN1, BEND4, BICDL2, BID, BIRC5, BLNK, BMF, BMI1, BMP1, BMPR1A, BMX, BNIP1, BORCS7, BPGM, BPI, BRD1, BRD2, BRD8, BRINP2, BRINP3, BTBD10, BTBD19, BTBD6, BTG1, BTG4, BTK, BTN3A2, C10orf105, C10orf71, C11orf58, C11orf96, C12orf60, C14orf132, C14orf39, C14orf93, C15orf40, C15orf62, C19orf44, C1QTNF2, C1QTNF9B, C1orf198, C1orf226, C21orf58, C22orf15, C22orf42, C2CD4A, C2orf81, C3orf62, C4orf50, C6orf136, C6orf58, C8A, C8orf58, C8orf74, CA1, CA12, CA3, CABIN1, CACFD1, CACNB1, CACNB2, CACNG1, CADM2, CADPS2, CALCA, CALCRL, CALML4, CALR3, CAMK2A, CAMSAP3, CAPN1, CAPN15, CAPS, CARD10, CARNS1, CASK, CAVIN2, CBFA2T2, CBLN1, CBX4, CCAR2, CCDC116, CCDC144A, CCDC160, CCDC166, CCDC167, CCDC177, CCDC180, CCDC25, CCDC27, CCDC28B, CCDC39, CCDC50, CCDC51, CCDC73, CCDC78, CCDC81, CCDC85A, CCDC85B, CCDC88B, CCDC92, CCER1, CCHCR1, CCKAR, CCL24, CCL5, CCN1, CCNF, CCNO, CCNP, CCR1, CCR10, CCR3, CCRL2, CCSAP, CCZ1B, CD163L1, CD1D, CD244, CD247, CD300LD, CD300LG, CD5L, CD74, CD79A, CD82, CD9, CDC42BPB, CDC42EP3, CDC42EP4, CDC50B, CDH10, CDH26, CDHR2, CDHR3, CDK10, CDK20, CDK2AP1, CDK2AP2, CDK5R2, CDKL5, CDKN2B, CDSN, CELF3, CELF6, CEMIP, CEND1, CEP128, CEP135, CERCAM, CERS5, CERS6, CES1, CFAP251, CFAP263, CFAP44, CFAP68, CFAP69, CFAP92, CFDP1, CHAT, CHD2, CHD5, CHD8, CHGA, CHODL, CHPF, CHRNA3, CHRNA7, CHRNB3, CHST15, CHST9, CIAO3, CILP, CIMAP1D, CIMAP2, CIPC, CIT, CIZ1, CLASP1, CLCN5, CLCN7, CLDN14, CLDN2, CLDN25, CLEC1A, CLEC4G, CLHC1, CLIP3, CLN3, CLN6, CLP1, CLRN1, CLU, CLUH, CNBD1, CNFN, CNKSR1, CNN1, CNNM2, CNR1, CNTN3, CNTNAP1, CNTROB, COBL, COL12A1, COL13A1, COL14A1, COL18A1, COL20A1, COL27A1, COL4A5, COL4A6, COL5A3, COLQ, COMMD3, COMMD3-BMI1, COPS4, COPS6, COX6A2, COX6B2, COX7C, CP, CPEB1, CPEB3, CPLANE2, CPNE6, CPS1, CPSF3, CPT1A, CPT1C, CPZ, CRACDL, CRBN, CRHBP, CRIPTO, CRISPLD1, CRISPLD2, CRLF1, CRTC3, CRX, CRYBG2, CRYZ, CSDC2, CSK, CSMD3, CSPG4, CSRNP3, CST9L, CSTPP1, CTNNBL1, CTPS1, CTSB, CTSE, CTSH, CTXN2, CUEDC1, CUL1, CUL2, CUTA, CYB561, CYB5R1, CYBC1, CYP11B1, CYP19A1, CYP1A1, CYP26C1, CYP27C1, CYTH3, CYTH4, CYTIP, DACT3, DAPK2, DAPK3, DAW1, DAXX, DBH, DBNDD1, DCAF15, DCAF4L2, DCAKD, DCLK1, DCLK3, DCPS, DCT, DCTN1, DCTN2, DDIT3, DDIT4L, DDO, DDX24, DDX60L, DEF6, DELE1, DENND1C, DEPP1, DES, DEXI, DGAT1, DGAT2L6, DGCR2, DGKQ, DHH, DHRS4, DHRS4L2, DHRS7C, DHX30, DHX40, DIAPH2, DIO3, DIPK1A, DISP1, DIXDC1, DLG3, DLL3, DLX1, DMAP1, DMD, DMGDH, DMRT3, DMRTA2, DMRTC2, DNAAF3, DNAH10, DNAH2, DNAH9, DNAJA4, DNAJC15, DNAJC18, DNAJC5B, DNM3, DOCK1, DOCK10, DORIP1, DPP4, DPYSL5, DRC1, DRC11, DRC12, DRC4, DRC5, DRP2, DSE, DTHD1, DUOXA1, DUS1L, DUSP28, DUSP29, DUSP5, DUSP7, DYNC1H1, DYNC2I1, DYNLRB1, DYRK4, DYSF, E4F1, ECE2, ECHDC3, ECI1, ECT2L, EDIL3, EDN2, EEF1A2, EEF1D, EEF2, EFCAB12, EFNB2, EFR3A, EGFL6, EGFR, EGR2, EGR3, EGR4, EHD1, EHMT2, EIF4A1, EIF4A2, EIF4E3, ELAVL4, ELF3, ELF5, ELFN1, ELK3, ELK4, EMB, EME2, EMILIN1, EMILIN2, EML4, EMP2, EMX2, EN2, ENAH, ENDOV, ENO2, ENPP1, ENPP5, ENTPD1, ENTPD3, EPHA2, EPN1, EPPK1, EPS8L1, ERAP1, ERAS, ERBB2, ERBB3, ERC2, ERG, ERLIN2, ERMN, ERN2, ESCO2, ESPNL, ESR1, ESYT2, ETS1, ETV4, EVA1B, EXOC3, EXOC6, EXOSC7, EXTL1, EXTL3, F11R, FAAH2, FABP9, FADS3, FAH, FAM107A, FAM110A, FAM110C, FAM124A, FAM131A, FAM151A, FAM168A, FAM193A, FAM193B, FAM222B, FAM228A, FAM50B, FANCA, FASTKD4, FAT1, FBF1, FBN2, FBXL15, FBXL16, FBXL19, FBXO2, FBXO40, FBXO46, FCRLB, FDFT1, FDXACB1, FERD3L, FFAR4, FGD4, FGF11, FGF23, FGFR1, FGFR2, FGFR4, FHIP2A, FHL3, FITM1, FKBPL, FLG2, FLII, FLNA, FMNL1, FMNL2, FMNL3, FNDC8, FNDC9, FOSB, FOSL1, FOXA1, FOXD1, FOXF1, FOXF2, FOXG1, FOXI2, FOXO6, FOXP2, FOXQ1, FPR1, FPR2, FRMD6, FRMPD4, FRZB, FSCN2, FXN, FXR1, FXYD2, FXYD6-FXYD2, FXYD7, FZD1, G6PC1, G6PD, GABRA1, GABRA5, GABRA6, GABRB3, GABRG3, GABRP, GABRR1, GADD45G, GAL3ST4, GALNT1, GALNT10, GALNT3, GALNTL6, GAPDHS, GAREM1, GARIN2, GARIN5B, GAS2, GAS2L1, GAS2L3, GATA6, GATD3, GBP6, GBX1, GBX2, GCHFR, GCOM1, GCSAML, GDF5, GDF7, GDPD5, GET4, GFAP, GFER, GFI1, GFOD1, GFRA3, GFY, GGT1, GHDC, GHSR, GIT1, GJB5, GJB6, GJC2, GJD4, GLG1, GLI3, GLI4, GLIPR1, GLIS3, GLMP, GLP1R, GLRB, GLT1D1, GLYATL1, GLYATL2, GMPR, GNA11, GNAI2, GNAL, GNAQ, GNAT2, GNG12, GNG2, GNG8, GNL1, GOLGA3, GOLT1A, GON4L, GORAB, GORASP2, GP5, GPC2, GPER1, GPR156, GPR161, GPR20, GPR21, GPR37, GPR39, GPR68, GPRIN3, GPX5, GPX6, GRB14, GRIA2, GRIA3, GRIK1, GRIK2, GRIN2D, GRIP1, GRK2, GRM1, GRM2, GRM3, GRM8, GSC, GSDME, GSG1L, GSPT1, GSTM1, GSTM2, GSTO2, GSTP1, GTF2B, GTF2F2, GTSF1, GTSF1L, GUCD1, GYPC, GZF1, GZMK, H1-3, H2AJ, H2BC12, H2BC9, H3C4, H3C7, H4C12, H4C9, HAGHL, HAMP, HAPLN2, HAS1, HAVCR1, HBB, HBG1, HCFC1, HCRTR1, HDAC11, HDAC6, HDLBP, HDX, HEATR4, HEBP1, HEBP2, HECW1, HERC2, HERC3, HES2, HEYL, HHATL, HHIPL1, HHLA2, HIC2, HIF3A, HIP1R, HLA-A, HLA-B, HLA-DPA1, HLA-DPB1, HLA-DQB1, HLA-DQB2, HLA-DRA, HLCS, HLF, HM13, HMGN1, HMX2, HNRNPDL, HOATZ, HOGA1, HOPX, HOXA2, HOXB13, HOXB3, HOXB4, HOXC10, HOXC6, HPCAL4, HPS4, HPSE2, HR, HRC, HRNR, HS3ST3B1, HS6ST2, HSD11B1, HSD11B2, HSF1, HSPA12A, HSPB3, HTR1B, HTR2C, HTR6, HYAL1, IAH1, IDH2, IDUA, IER3, IFT38, IGBP1, IGF1, IGF2BP3, IGSF9, IGSF9B, IKBKG, IL11, IL16, IL17D, IL18, IL19, IL20RB, IL2RB, IL36R, IL5RA, IL6R, IMPACT, INHA, INHBA, INHBB, INPPL1, INSL3, INSYN2A, INSYN2B, INTS3, INTS9, IQCF5, IQCJ, IQCK, IQSEC2, IRAK3, IRF2, IRF8, ISL2, ITGA8, ITGB1BP2, ITGB3, ITGB7, ITIH1, ITM2A, ITPK1, ITSN1, ITSN2, IVL, IZUMO2, IZUMO4, JMJD4, KBTBD13, KBTBD4, KCNA3, KCNAB3, KCNE1, KCNH2, KCNH7, KCNJ1, KCNJ9, KCNK4, KCNK6, KCNMB1, KCNQ4, KCNS1, KCNS3, KCNT2, KCP, KCTD11, KCTD16, KCTD18, KCTD19, KCTD2, KDELR3, KDM2A, KDR, KHDC1, KIAA0513, KIAA1958, KIF12, KIF1A, KIF21B, KIF22, KIFAP3, KIFC2, KIZ, KL, KLC4, KLF1, KLF16, KLHDC3, KLHDC4, KLHL21, KLHL26, KLHL3, KLHL30, KLK10, KLK12, KLK7, KMT2A, KREMEN1, KREMEN2, KRT222, KRT75, KRT80, KRTAP10-2, KRTAP17-1, KRTAP5-2, KRTCAP3, KRTDAP, LAMB2, LAMB3, LAMC2, LAMP1, LAMTOR1, LARGE1, LARGE2, LATS2, LAYN, LBR, LCE6A, LCN6, LDB3, LDHAL6A, LDLRAD4, LDLRAP1, LEP, LGI4, LGR4, LHFPL2, LHFPL5, LHX3, LHX4, LHX9, LIMK2, LIMS1, LIN28A, LIN28B, LINS1, LIPC, LMAN1L, LMNB2, LMO2, LMO3, LMTK2, LMTK3, LMX1B, LNX1, LOC102724971, LOXL1, LPCAT1, LPCAT2, LPIN1, LPIN2, LPO, LRBA, LRCH1, LRCH4, LRFN4, LRMDA, LRRC14, LRRC36, LRRC3B, LRRC52, LRRC55, LRRC56, LRRC74A, LRRC9, LRRD1, LRRK1, LRRN4, LRTM2, LRTOMT, LSM2, LSS, LTA, LTAP1, LTF, LTO1, LY6G6D, LYPD4, LYPD6B, LYPLA2, LYRM9, LZTS2, LZTS3, MAB21L1, MAB21L2, MAB21L3, MACC1, MADD, MAEA, MAGIX, MAL, MAL2, MAMDC2, MAN2B1, MAP1B, MAP1LC3A, MAP2K3, MAP2K5, MAP3K10, MAP3K12, MAP3K21, MAP3K6, MAP4K5, MAP7, MAP7D1, MAP7D2, MAPK4, MAPK8IP2, MARCHF6, MARF1, MARVELD3, MAT1A, MATN2, MATN4, MAZ, MB21D2, MBD6, MBOAT7, MCCD1, MCF2, MCHR1, MCM7, MCOLN2, MEAK7, MED12, MED15, MED16, MED22, MED8, MEF2D, MEIS1, MEIS2, METTL25B, METTL9, MFAP4, MFSD2B, MFSD6, MGAT4C, MGAT5B, MGLL, MGST1, MICAL2, MICALL2, MICB, MICOS10-NBL1, MIER2, MIPEP, MIS18BP1, MKNK2, MKRN3, MKS1, MMP12, MMP15, MMS22L, MNMIP1, MOB3A, MOGAT2, MOGAT3, MORC1, MORC4, MORF4L2, MPDU1, MPP2, MPZL2, MRO, MROH1, MROH5, MROH6, MRPL11, MRPL23, MRPL28, MRPL34, MRPL55, MRPS18B, MRPS6, MS4A6A, MSC, MSRB3, MSX2, MTA3, MTCL2, MTFP1, MTFR1L, MTHFS, MTMR7, MTRR, MUC2, MUC21, MUC4, MUC5AC, MUC5B, MUC6, MUS81, MUSTN1, MUTYH, MVB12B, MXD3, MXD4, MXRA7, MYBPC3, MYEOV, MYG1, MYH1, MYH10, MYH11, MYH16, MYH3, MYL3, MYL6, MYL6B, MYO16, MYO1H, MYOCD, MYOD1, MYRIP, NAB1, NAGLU, NANOS2, NANOS3, NAPA, NAPRT, NAT1, NAT14, NAXD, NBL1, NCAM1, NCAN, NCCRP1, NCK2, NDP, NDRG4, NDST1, NDUFAF1, NDUFB11, NDUFS2, NDUFS3, NEK3, NELFA, NELFE, NETO1, NEU4, NEURL1, NEURL4, NEUROD1, NEXN, NFATC2, NFE2L1, NFE2L3, NFIC, NGF, NHERF4, NHLH2, NIBAN2, NID1, NINJ2, NIPAL4, NISCH, NKAIN1, NKAIN3, NKD2, NKX2-5, NKX2-6, NKX2-8, NLRC5, NLRP12, NLRP3, NLRP7, NMBR, NME5, NMNAT2, NMNAT3, NMT1, NMUR1, NNAT, NNMT, NOC3L, NOD2, NODAL, NOP14, NOS2, NOVA2, NPAP1, NPAS3, NPFFR1, NPFFR2, NPHS1, NPPA, NR0B1, NR1H4, NR2C2, NR2F1, NR3C1, NRBP1, NRSN2, NSG1, NSMF, NSUN6, NT5DC2, NTN1, NTRK1, NTRK2, NTRK3, NTSR2, NUBP2, NUCB1, NUDC, NUMA1, NUMB, NUP210, NUP43, NUTF2, NXPE3, NXPH2, NXPH4, NXT2, NYAP1, OAZ2, OGG1, OLFM1, OLIG3, ONECUT2, OOEP, OPALIN, OR2I1, OR2L13, OR52B6, OR6B1, OR8B8, OR9Q2, ORAI3, OSBPL10, OSBPL2, OSBPL3, OSBPL5, OTOA, OTOF, OTOP3, OTOS, OTP, OVCH1, OVGP1, OXTR, P2RX5, P2RY6, PAFAH1B3, PALM, PALM3, PANK1, PAOX, PAQR4, PAQR6, PARVA, PATJ, PAX4, PAX7, PBRM1, PCBP4, PCCA, PCCB, PCDHA11, PCDHA12, PCDHB4, PCDHGC3, PCDHGC4, PCDHGC5, PCED1B, PCMT1, PCNX3, PCSK1, PCSK2, PDE7B, PDE9A, PDF, PDGFB, PDGFRL, PDLIM1, PDLIM4, PDPK1, PDX1, PDXK, PDZD2, PDZRN4, PEAR1, PEBP1, PELI3, PELO, PENK, PER2, PER3, PEX13, PFDN6, PGAP3, PGAP6, PGC, PHB1, PHF1, PHF13, PHF21A, PHLDB1, PHOX2A, PHOX2B, PI4KA, PIDD1, PIGZ, PIK3R3, PIR, PITPNA, PITPNM1, PITRM1, PKD2L1, PKD2L2, PKDCC, PKIG, PKMYT1, PKN1, PLA2G2C, PLA2G4D, PLA2G4E, PLA2G7, PLAGL1, PLAU, PLCB2, PLCB4, PLCG2, PLCL1, PLD5, PLD6, PLEK, PLEKHA2, PLEKHN1, PLIN4, PLK2, PLPPR5, PLS3, PLSCR1, PLTP, PLVAP, PML, PNMA1, PNMA8A, PNPLA1, PNPO, PODXL2, POLR2M, POPDC1, POU2F3, POU3F3, POU6F2, PPAN, PPAN-P2RY11, PPDPFL, PPFIBP1, PPM1N, PPOX, PPP1CA, PPP1R11, PPP1R14A, PPP1R16A, PPP1R3B, PPP1R3E, PPRC1, PPT2, PRAC1, PRAC2, PRAME, PRDM10, PRDM2, PRDM7, PRDM8, PRDM9, PRKAR1A, PRKX, PROCR, PRPF6, PRPF8, PRR12, PRR15, PRR19, PRR23E, PRR5, PRR5-ARHGAP8, PRRC2A, PRRC2B, PRRT2, PRSS21, PRSS51, PRSS55, PRSS57, PRTN3, PRUNE1, PRXL2A, PSD, PSENEN, PSMB5, PSMB8, PSMD4, PSTK, PTBP1, PTGIS, PTH1R, PTH2, PTH2R, PTK2B, PTK7, PTPRJ, PTPRN, PTPRS, PTX4, PUS10, PVALB, PXDNL, PXYLP1, PYGL, PYGM, QNG1, QSOX2, QTMAN, RAB17, RAB19, RAB27A, RAB32, RAB35, RAB40C, RAB42, RABGAP1, RABGAP1L, RAD51D, RAET1E, RALGPS2, RANBP3L, RAPGEF3, RAPSN, RARA, RASAL3, RASGRF2, RASGRP2, RASIP1, RASL11A, RASSF3, RASSF4, RASSF6, RASSF9, RAX, RBAK-RBAKDN, RBFOX1, RBM14-RBM4, RBM24, RBM46, RBPJ, RCC1, RCC2, RCL1, RCSD1, RDH5, REC8, REEP1, RELB, RELL2, RELT, REM2, REPIN1, REST, REV1, REX1BD, RFX1, RGPD8, RHBDF2, RHBDL2, RHOJ, RIBC1, RIIAD1, RILPL1, RIMBP2, RIMS3, RIN2, RIPOR3, RNF121, RNF133, RNF150, RNF215, RNF39, RNF4, ROBO3, RORC, RP1L1, RPGRIP1, RPL13A, RPL24, RPL26L1, RPL3, RPL4, RPL7A, RPLP1, RPRD2, RPRM, RPS15, RPS27A, RPS6KL1, RPS8, RTKN2, RTL9, RTN2, RUFY1, RUFY4, RUNX3, RUSC2, RXFP4, S100A7A, S100B, S100Z, S1PR5, SACK1A, SACK1F, SAMD10, SAMD11, SAMM50, SARM1, SART3, SCAMP4, SCAND3, SCARF2, SCG5, SCN1A, SCN4A, SCNN1A, SDC2, SDC3, SDC4, SDHD, SDR42E1, SEC13, SEC14L2, SEC14L3, SEC24D, SELENBP1, SELENOH, SELPLG, SEMA3B, SEMA3F, SEMA3G, SEMA5B, SEMA6A, SEMA6B, SEMA6C, SEMA7A, SEPTIN3, SERPINA4, SERPINA5, SERPIND1, SERPINE3, SERPINF2, SERTAD4, SESN3, SEZ6, SEZ6L2, SGCA, SGIP1, SGMS2, SGO2, SH2B2, SH2D6, SH3BGR, SH3BP5, SH3RF2, SH3TC2, SHF, SHISA3, SHISA5, SHISAL1, SHROOM1, SIAE, SIGLEC10, SIGLEC12, SIGLEC6, SIK2, SIK3, SIPA1, SIPA1L3, SIRAL2, SIRPB2, SIRPG, SIX1, SIX2, SKIC2, SKOR1, SLA, SLC12A1, SLC12A4, SLC12A8, SLC14A1, SLC14A2, SLC16A12, SLC16A2, SLC17A3, SLC17A6, SLC20A2, SLC22A3, SLC24A4, SLC25A12, SLC25A18, SLC25A20, SLC25A22, SLC25A25, SLC25A53, SLC26A1, SLC27A3, SLC2A1, SLC2A11, SLC2A14, SLC30A2, SLC30A8, SLC34A1, SLC35C1, SLC35D4, SLC35F3, SLC35G2, SLC37A4, SLC38A5, SLC39A11, SLC39A4, SLC3A2, SLC44A4, SLC47A1, SLC49A3, SLC5A10, SLC5A11, SLC5A8, SLC68A1, SLC6A11, SLC6A13, SLC6A5, SLC6A9, SLC7A11, SLC7A14, SLC7A4, SLC8A2, SLC8B1, SLC9A1, SLFN13, SLITRK1, SLITRK2, SLITRK3, SLITRK4, SLN, SLURP1, SMARCA4, SMG5, SMG6, SMIM1, SMIM19, SMIM22, SMIM3, SMPDL3B, SMPX, SNAP25, SNED1, SNORC, SNRPB2, SOCS3, SOD3, SORBS3, SOST, SOSTDC1, SOX14, SOX15, SOX17, SOX21, SOX3, SOX9, SP5, SPAG1, SPAG17, SPAG5, SPATA18, SPATA2, SPATA20, SPATA2L, SPATC1L, SPC25, SPHK2, SPI1, SPIB, SPINT1, SPINT3, SPMAP2, SPMIP5, SPNS2, SPOCK2, SPON2, SPOP, SPRY2, SPRYD4, SPSB1, SPSB3, SPTBN1, SRCIN1, SREBF2, SRP9, SRRD, SSBP4, SSC4D, SSH1, SSU72, ST18, ST20-MTHFS, ST3GAL3, ST3GAL6, ST8SIA1, STAC3, STAT3, STAT5A, STAT6, STEAP1, STEAP2, STIM1, STK16, STK3, STK33, STOML1, STRA6, STX5, STX7, SUGCT, SULF1, SULT1B1, SULT2B1, SUN3, SUPT5H, SUSD4, SYCP2L, SYN1, SYNE1, SYNPO2, SYNPO2L, SYT11, SYT17, SYT3, SZT2, TAC3, TAF12, TAF6, TAPBP, TAS1R1, TBC1D10B, TBC1D21, TBC1D30, TBC1D7, TBCK, TBL1X, TBX10, TCAF1, TCEA2, TCF3, TCF7L2, TCHH, TCL1A, TEAD3, TECPR2, TEDC2, TEF, TERT, TES, TESC, TESMIN, TEX101, TEX14, TEX29, TEX47, TF, TFAP2A, TFAP4, TFIP11, TG, TGFA, TGFB1I1, TGM3, THAP3, THBS3, THRB, THUMPD2, TIMM10B, TIMM29, TJP2, TLDC2, TLE4, TLR4, TLR5, TM4SF1, TM4SF18, TMC2, TMC3, TMC4, TMCC1, TMED6, TMEM100, TMEM109, TMEM130, TMEM132C, TMEM134, TMEM135, TMEM144, TMEM175, TMEM176A, TMEM176B, TMEM178A, TMEM178B, TMEM181, TMEM184B, TMEM198, TMEM200C, TMEM204, TMEM232, TMEM233, TMEM255A, TMEM259, TMEM35A, TMEM47, TMEM61, TMEM62, TMEM64, TMEM80, TMEM82, TMEM8B, TMEM95, TMOD1, TMOD4, TMPRSS6, TMSB15B, TMTC1, TMX2, TNF, TNFAIP8, TNFRSF10A, TNFRSF10B, TNFRSF10C, TNFRSF11A, TNFRSF1A, TNFSF15, TNN, TNNC2, TNNI2, TNNT1, TOE1, TOGARAM2, TOMM20L, TONSL, TOP6BL, TP53AIP1, TP53INP1, TP63, TPK1, TPM2, TPM3, TPP1, TPPP2, TRABD, TRABD2B, TRAF3IP2, TRAF5, TRAPPC1, TREM2, TRH, TRIM10, TRIM21, TRIM27, TRIM31, TRIM36, TRIM40, TRIM69, TRMT61A, TRNP1, TRPC6, TRPM2, TRPM5, TRPS1, TRPV6, TSHR, TSHZ2, TSPAN4, TSPAN8, TSPO2, TSTD1, TTC36, TTC39A, TTC6, TTC9B, TTI1, TTLL11, TTLL3, TTYH2, TUBA1C, TUSC3, TXK, TXLNB, TXNDC11, TXNDC5, TYW3, UBAC1, UBAP1L, UBASH3A, UBB, UBC, UBE2E1, UBE2Z, UBE3B, UBE4B, UBLCP1, UBXN10, UBXN11, UCMA, UCP1, UFSP1, UGT1A10, UGT1A6, UGT1A7, UGT1A8, UGT1A9, UHMK1, ULK4, UNC13D, UNC45B, UNC5A, UNC5C, UNC5CL, UPB1, UQCC1, UQCC4, UQCC5, URAD, USF1, USP13, USP19, USP36, USP4, USP44, USP6, UTP11, UVRAG, VAX1, VAX2, VCF1, VEPH1, VMA12, VPREB1, VPS28, VPS41, VPS52, VPS72, VSIG10, VSX2, VTCN1, VWA5B1, VWA5B2, VXN, WASF3, WBP2, WBP2NL, WDPCP, WDR24, WDR38, WDR46, WDR64, WDR91, WFDC12, WIZ, WNT10A, WNT10B, WNT2, WNT2B, WNT3, WSCD1, XAB2, XKR5, XRCC3, YDJC, YEATS4, YIPF2, YTHDF1, YWHAH, ZAN, ZAP70, ZBTB2, ZBTB22, ZBTB37, ZBTB38, ZBTB45, ZBTB7A, ZBTB9, ZC3H12A, ZC3H12D, ZC3H14, ZCCHC18, ZDHHC22, ZFP30, ZFP57, ZFP92, ZFYVE19, ZIC1, ZIC5, ZMAT4, ZMYND8, ZNF106, ZNF114, ZNF135, ZNF142, ZNF155, ZNF20, ZNF217, ZNF232, ZNF236, ZNF263, ZNF274, ZNF28, ZNF331, ZNF345, ZNF362, ZNF366, ZNF385A, ZNF385B, ZNF431, ZNF445, ZNF473, ZNF503, ZNF529, ZNF532, ZNF541, ZNF556, ZNF598, ZNF608, ZNF648, ZNF692, ZNF696, ZNF697, ZNF710, ZNF714, ZNF727, ZNF75D, ZNF787, ZNF790, ZNF804B, ZNF814, ZNF831, ZNF837, ZNFX1, ZPLD1, ZPR1, ZSCAN10, ZSCAN12, ZSCAN31, ZUP1, ZYX

Column: NIHMS2108845-supplement-MMC17.xlsx-Sheet1-1085_Tier4_freq_density
Genes (614): A1BG, ABCB7, ABI3, ABLIM3, ACAP1, ACAP3, ACSS2, ACTL7B, ACTN3, ADAMTS10, ADAMTS4, ADAMTS8, ADCY4, ADGRE2, ADM5, ADORA1, ADPRH, ADRA1B, AGRP, AIPL1, AKR7A3, ALDOC, ALOX15B, ALX4, ANKRD1, ANKRD23, ANKRD34C, ANKRD39, ANO2, ANO4, ANXA3, APOA4, AQP8, AQP9, ARHGEF25, ARHGEF33, ARID3A, ARMCX3, ASIC1, ASPSCR1, ATG101, ATG4C, ATG5, ATOSA, ATP4B, ATP5MC2, ATP6V0A2, ATP6V0D1, ATRIP, AVPR1A, B3GALT5, B4GALNT1, B4GALT6, BCAS4, BCL2L10, BCL7B, BCL7C, BEST2, BEX3, BGLAP, BHMT, BICD2, BMP4, BNC1, BRCA1, BUD23, C11orf16, C11orf87, C12orf56, C14orf180, C17orf107, C1QTNF4, C1orf210, C1orf87, C2, C5orf63, C6orf15, CA4, CACNA1S, CACNB4, CALHM3, CAMTA2, CAPN10, CASP7, CATSPERQ, CBR4, CC2D2A, CCDC124, CCNI2, CD163, CD6, CD68, CD70, CD83, CDC25B, CDC34, CDC42EP5, CDK16, CEP15, CFAP410, CFAP90, CGB2, CHRNA9, CHRNB1, CHRND, CHRNE, CHST14, CIDEA, CIDEB, CLDN18, CLDN7, CLEC3B, CLK3, CLSTN3, CMYA5, CNDP1, CNTFR, CNTN1, COL24A1, COL26A1, COMP, CORO1B, CORO6, CPPED1, CRB2, CRYAA, CRYBB2, CSF2RB, CST5, CTF1, CTRC, CTU1, CXCL5, CYB5R3, CYP11A1, DAAM1, DBN1, DBP, DCDC2, DDAH2, DDX43, DEFB135, DEGS2, DENND1B, DKK4, DLX4, DLX5, DMBT1, DMRT2, DNASE1L2, DNASE2, DNM1, DOK2, DUOX2, DUOXA2, DUSP14, DUSP22, DYNLT4, ECSCR, EFCAB10, EFHD1, EIF2AK4, EIF4E, EIF4E2, EIF4H, ELL2, ELOVL2, EML3, ENO1, ENTPD2, EPCIP, EPHX4, ERBB4, ESAM, ETV7, EXOC3L2, EXOSC9, F2R, F7, FABP5, FAM131B, FAM170B, FAM90A1, FASTK, FBXL14, FBXL6, FERMT1, FERMT2, FEZF2, FGF20, FGF3, FIBCD1, FIGLA, FNDC7, FOXD3, FOXI1, FURIN, FXYD1, FXYD4, FZD5, GABRB2, GAL3ST2, GALK2, GALNTL5, GATA2, GATM, GBA2, GCM2, GDPD2, GFM1, GFPT1, GFPT2, GGT6, GIGYF1, GIMAP8, GJA5, GJB4, GNAT1, GNGT2, GP1BA, GPR101, GPR88, GPRASP2, GPT, GRWD1, GSDMC, GSTM5, GSTT1, GSX2, GTF2A1L, GZMM, HELT, HES3, HIF1A, HLA-DRB1, HLA-G, HMCN2, HMGA1, HNF1B, HOXA11, HOXA4, HOXB2, HOXB5, HOXB6, HOXD10, HOXD4, HOXD9, HRAS, HRH2, HSD17B14, HSPA2, HTR1E, HTR3D, IFNLR1, IGFBP1, IL11RA, IL12RB2, IL18R1, IL9, ILK, INPP5J, IRF5, IRX1, IRX2, ISG20, ITGAL, JAK3, JMJD8, KANK1, KASH5, KCNH1, KCNJ11, KCNJ14, KCNK15, KCTD4, KDM4A, KIF5A, KLF2, KLHDC9, KLHL2, KLK8, KLK9, KRABD5, KRT5, KRT6A, KRT72, LARS1, LAT, LAX1, LCLAT1, LCNL1, LCTL, LECT2, LENG9, LGALS1, LGALS8, LHX1, LIG1, LRG1, LRRC15, LRRC71, LRRTM2, LSMEM2, LTB4R2, LTBR, LXN, LY6G6C, LYNX1, LYSMD4, MAJIN, MAMDC4, MAP1LC3B2, MARCHF11, MARCHF8, MAS1L, MAST2, MCRIP1, MEPCE, MGAT3, MGAT4B, MMADHC, MPIG6B, MPPED2, MS4A10, MSH4, MST1R, MSX1, MTA2, MTLN, MUCL3, MYADM, MYADML2, MYLK2, MYO18A, MYZAP, NAP1L5, NAT16, NCALD, NDEL1, NDUFA3, NEBL, NEFM, NEK8, NEMP2, NES, NEUROD4, NEUROG1, NFIB, NHSL1, NIPAL2, NKX3-2, NOP9, NOS3, NOX4, NOXO1, NPEPL1, NR0B2, NRG4, NUP210L, NXF1, NYNRIN, OCIAD2, ODAM, OPN4, OR2A2, OR8B4, OSCAR, P2RY10, PABPC5, PADI1, PADI2, PAMR1, PANX3, PAQR9, PARP3, PARP6, PCBP2, PCDH7, PCDHB16, PCP4L1, PCYT1B, PDLIM7, PDZD9, PEX16, PF4, PGM2L1, PGPEP1, PHLDA2, PHPT1, PIGU, PIP5KL1, PLA2G2A, PLAC9, PLAT, PLCD1, PLEKHA1, PLEKHA4, PLPP2, PLPP6, PLSCR2, PLXND1, PM20D1, PMF1, PMF1-BGLAP, POU4F1, POU6F1, PPDPF, PPP1R17, PPP1R27, PPP1R35, PRDM14, PRLHR, PRMT1, PROX1, PRR15L, PRRT1, PRSS27, PRSS56, PRSS8, PSD2, PSKH2, PSMD3, PSMG2, PSORS1C2, PTBP3, PTGDS, PTPRG, PVALEF, PVR, PYCARD, PYCR1, PYGB, RAB26, RAB34, RAD51C, RANBP17, RASAL2, RAX2, RBM38, RBP5, RCBTB2, RDH8, RECQL4, RFPL2, RFX8, RGL2, RGS22, RHBDL1, RHOD, RHOH, RILP, RIMS4, RIPK3, RNF112, RPL23A, RPL7L1, RPRD1B, RRP9, RUFY3, RWDD2B, S100A9, SALL4, SAPCD1, SAXO4, SAXO6, SCN4A, SCN7A, SCUBE2, SEC14L6, SEPTIN12, SEPTIN8, SFTPB, SH2D2A, SHISA4, SIAH3, SKIDA1, SLC10A4, SLC16A14, SLC18A1, SLC22A12, SLC25A2, SLC26A5, SLC26A9, SLC27A5, SLC29A1, SLC29A4, SLC32A1, SLC3A1, SLC51B, SLC52A2, SLC5A5, SLCO1C1, SLFN12, SLFN14, SLFNL1, SMIM24, SMTNL1, SNAI3, SNX24, SP7, SP8, SPAG4, SPATA3, SPATA6L, SPDEF, SPIN2A, SPIRE1, SPON1, SQSTM1, SST, ST6GALNAC3, STAC2, STC2, STUB1, STX1A, SULT1A2, SULT1C4, SUSD2, SYNC, TAF10, TAGAP, TAL1, TARBP2, TAS2R16, TBC1D9B, TBL3, TBR1, TCEAL2, TCF23, TCN2, TDRD5, TEKT4, TENT5D, TEX19, TEX26, TFF3, TIGD1, TIGD7, TLCD1, TLR9, TLX2, TM4SF19, TMEM108, TMEM119, TMEM187, TMEM190, TMEM192, TMUB1, TNFRSF25, TNK1, TNNC1, TNNI3, TPST1, TRAF4, TRDN, TREML1, TREX1, TRHR, TRIB2, TRIM54, TRIM61, TRMT1, TRPV3, TSPAN31, TTC22, TTLL10, TUBA1A, TUBA1B, TUBA4A, TUBA4B, TYRO3, UBTF, UGT3A2, UNC119B, UNC45A, UNCX, UPK3A, UPP1, USB1, USP31, UTS2B, VCAM1, VGF, VPS25, VRTN, VWA3B, WDR86, WFDC5, WNK4, WNT5A, WNT6, WWC3, XPNPEP2, YPEL4, ZBED6, ZBTB12, ZBTB7C, ZC3H11A, ZFTRAF1, ZIC2, ZIC4, ZNF213, ZNF23, ZNF257, ZNF319, ZNF382, ZNF462, ZNF469, ZNF497, ZNF518B, ZNF540, ZNF75A, ZNF793, ZSWIM9
